Gene lists read by software from the paper's tables and supplementary files (Rummagene). Names were converted to human gene symbols, whatever the organism studied; row order is not kept.

Genes (10): AARS2, DARS2, IARS2, LARS2, MTFMT, NARS2, QRSL1, RARS2, SARS2, VARS2
Column: 41598_2022_24170_MOESM3_ESM.docx-2-Mitochondrial
Caption: (Benjamini-Yekutieli test, p < 0.05) for 103 out of 140 metabolites studied (Supplementary Table **S1**)  Supplementary Information 3

Genes (8): AARS1, DARS1, EPRS1, FARSB, LARS1, MARS1, RARS1, TARS1
Column: 41598_2022_24170_MOESM3_ESM.docx-2-Cytoplasmic
Caption: (Benjamini-Yekutieli test, p < 0.05) for 103 out of 140 metabolites studied (Supplementary Table **S1**)  Supplementary Information 3

Genes (9): ALDH7A1, CBS, GLDC, MAOA, MAOB, PGAM1, PGAM4, PHGDH, PSPH
Column: 41598_2022_24170_MOESM3_ESM.docx-4-Gene_symbol
Caption: (Benjamini-Yekutieli test, p < 0.05) for 103 out of 140 metabolites studied (Supplementary Table **S1**)  Supplementary Information 3

Genes (14): ACY1, ARG1, ARG2, ASL, ASS1, GLS, GLS2, GLUD1, GLUD2, GLUL, NAGS, NOS1, NOS2, NOS3
Column: 41598_2022_24170_MOESM3_ESM.docx-6-Genes_simbol
Caption: (Benjamini-Yekutieli test, p < 0.05) for 103 out of 140 metabolites studied (Supplementary Table **S1**)  Supplementary Information 3

Paper: PMC9676188
